Paper: PMC5029572
Gene lists read by software from the paper's tables and supplementary files (Rummagene). Names were converted to human gene symbols, whatever the organism studied; row order is not kept.

Column: leu2016149x7.xls-Table_S5-Val_PCR-Gene
Caption: Click here for additional data file
Genes (6): HINT2 ABCB7 ENOSF1 SEPTIN6 TMEM14C DYNLL1

Column: leu2016149x4.xls-Table_S2-MvH-geneSymbol
Caption: Click here for additional data file
Genes (153): PPM1M LRRC14 ATAT1 TRIP12 RWDD4 ANKZF1 CASD1 SPSB2 RFNG SUGP1 TMEM214 ZDHHC11 SERBP1 TMEM218 DOHH ENOX2 BCL11A HGF SNRPN TUT4 ATP5MK NSMCE4A LRRN2 FHOD1 AP5Z1 UBA7 DDHD2 SMOX TCIRG1 ZNF79 DLST DHRS11 MTERF2 NKTR TYMP YY1AP1 MIB2 GATA1 RPRD1A LTO1 PIAS4 CAPN10 ZNF384 ECHDC2 PMVK DEPDC5 ORAI2 TGFBR1 ENOSF1 NID1 ADAM8 SEPTIN6 TMEM91 TTI1 HERC3 DIP2A DNAJA4 HINT2 COASY ANKRD11 SYVN1 ABCC5 FKBP11 PML MYL4 NXF3 ZNF266 PCNX3 PLAGL1 CCDC57 PHF20L1 NAB1 MAP3K7 ZSWIM6 SLC22A17 HSPBP1 RALGAPA2 AMT PILRB GTSE1 PITPNM2 ACSF2 ZNF548 MYO15B DNLZ HSBP1L1 RPS28 RALGDS DLG1 MICAL1 SLCO4A1 USP21 OBSCN TMEM14C DCAF16 TPP2 DNAJC10 CDK12 DLG4 IDUA ITPR3 TTC24 ZBED5 ANKS1A BBS5 CNTRL CHTF18 POLM RPL27A ENGASE AGRN PEX1 IFRD2 NDST2 PLEKHG5 GSAP PLEC CCM2 THBS3 ZCCHC4 PPP2R5A CAPN15 HLTF NTRK1 TSEN54 GRK2 TRMT13 BBS4 SLC36A4 CFAP53 KANSL3 RIPOR3 NAA16 FHIT MICA NFKBIE TRIM37 ARRDC1 DRC8 TRIP10 SAFB2 CXXC1 TAF1A ZNF598 ARMCX3 COQ10A APBB3 HES6 ZNF142 DYNLL1 NCKAP1L THTPA DGLUCY

Column: leu2016149a.nxml--geneSymbol
Caption: When comparing SF**3**  List of the 20 most significant cryptic splicing events in the comparison of SF3B1-mutant MDS cases with healthy controlsORAI2TMEM14CMAP3K7ZDHHC11DLSTENOSF1SEPT6MICAL1CHTF18DYNLL1MYO15BSAFB2HINT2SERBP1TMEM214ADCY10P1GTSE1
Genes (16): DLST MYO15B SERBP1 ZDHHC11 HINT2 MAP3K7 ORAI2 MICAL1 TMEM214 CHTF18 SEPTIN6 GTSE1 DYNLL1 ENOSF1 SAFB2 TMEM14C

Column: leu2016149x3.xls-Table_S1-_MvW-geneSymbol
Caption: Click here for additional data file
Genes (83): ORAI2 IDUA UBA7 ANKHD1-EIF4EBP3 RFNG MICAL1 DFFB NKTR ZNF862 KANSL3 DLG4 DDHD2 CCM2 COASY TOR1AIP2 RWDD4 RPL27A DNAJA2 GRTP1 PILRB FHIT STK38 TMEM14C SPSB2 MYO15B SERBP1 TTI1 DCAF16 ARRDC1 ZNF266 ZDHHC11 SNRPN CCDC57 SEPTIN6 ZBED5 CNTRL CCL28 GTSE1 PLAGL1 GUCY1B1 HINT2 RIPOR3 STRADB USP21 SLC2A11 CNOT1 MAP3K7 PML CCDC88B TMEM218 RPRD1A ARMCX3 ENOSF1 ACAD8 NDST2 HSPBP1 TUBGCP6 TCIRG1 NFE2L3 TRIP12 TPP2 SUGP1 DYNLL1 SECISBP2 MTERF2 RPL9 XPO7 ENOX2 PARP14 DLST THTPA MCRIP2 TMEM214 DRC8 TUT4 ZC3H11A ZNF79 SHKBP1 PLEKHG5 FMR1 APBB3 CXXC1 ABCC5
